Paper: PMC6167952
Gene lists read by software from the paper's tables and supplementary files (Rummagene). Names were converted to human gene symbols, whatever the organism studied; row order is not kept.

Column: sdata2018199.nxml--Locus
Caption: are expressed in hair cells. We analyzed the expression of 125 known deafness genes. **Table 4**  The expression of genes that are known to cause hearing loss in humansDFNA20/26DFNB44Usher 2 CDFNX5DFNB49DFNB73DFNB93DFNA44DFNA66DFNB32/105DFNB12DFNA4BCHARGE Synd.DFNB48DFNB29DFNB103DFNB81Usher 3 ADFNA9Stickler Synd. type IIDFNB53Stickler Synd.Alport Synd.X-linked Alport Synd.DFNX6DFNA40DFNB66DFNA5DFNB59DFNA64DFNA1AUNA1DFNA71DFNA39WS4BWS4ADFNB88DFNB102DFNB106DFNB36DFNB35DFNA10DFNB104DFNB95DFNB1ADFNA2BDFNB1BDFNB82DFNA28DFNB25DFNB101Perrault Synd.DFNB39DFNA68DFNB42DFNB89Jervell and Lange-Nielsen Synd.DFNA2AWS2DFNB66/67DFNB77DFNA70DFNB97DFNA50DFNB74DFNA4DFNA17DFNA48DFNB30DFNB37DFNB2DFNB3DFNB94Norrie DiseaseDFNA34DFNA67DFNB22DFNB9DFNB18BDFNB84DFNA41WS1,2DFNB23DFNB70DFNX2 (DFN3)DFNA15DFNX1 (DFN2)DFNB24DFNB68DFNB91DFNA23DFNA25DFNB60DFNB4DFNB61DFNX4 (DFN6)DFNB16DFNB76DFNB86Treacher-Collins-Franceschetti Synd.DFNB21DFNA51DFNB7/11DFNB99DFNB6DFNB8/ 10DFNA56DFNB63DFNB79DFNB28DFNB98DFNB18USH1GUSH2ADFNA6/14/38DFNB31
Genes (90): ADCY1, AIFM1, BSND, CABP2, CCDC50, CD164, CEACAM16, CIB2, CLDN14, CLIC5, CLPP, COCH, COL11A2, COL4A6, CRYM, DCDC2, DIABLO, DIAPH1, DIAPH3, DMXL2, DSPP, EDN3, EDNRB, ELMOD3, EPS8L2, ESPN, EYA4, GIPC3, GJB2, GJB3, GJB6, GPSM2, GRHL2, GRXCR1, GRXCR2, GSDME, HGF, HOMER2, ILDR1, KARS1, KCNQ4, LOXHD1, LRTOMT, MARVELD2, MCM2, MET, MITF, MSRB3, MYH14, MYH9, MYO15A, MYO1A, MYO3A, MYO6, MYO7A, NARS2, NLRP3, OSBPL2, OTOA, OTOF, OTOG, P2RX2, PCDH15, PJVK, PNPT1, POU4F3, PTPRQ, RDX, RIPOR2, S1PR2, SERPINB6, SIX1, SLC17A8, SLC22A4, SLC26A4, SLC26A5, STRC, SYNE4, TBC1D24, TECTA, TJP2, TMEM132E, TNC, TPRN, TRIOBP, TSPEAR, USH1C, USH1G, USH2A, WHRN
